Paper: PMC6177143
Source: Rummagene, which extracts columns of genes from supplementary tables. Genes are given as human symbols even where the study used another organism, and not in the table's order.

Column: pone.0204648.s013.docx-0-Haloperidol
Caption: and down-regulated by psycholeptic treatment. The genes identified by the meta-analysis are listed in **S13 Table**  Differentially expressed genes (DEGs) shared between IBD and treatment with psycholeptics.For each compound, the bioset generated from compound treatment together with biosets from samples acquired from patients with CD or UC were subjected to meta-analysis to identify for DEGs, which were up-regulated in IBD but down-regulated by psycholeptic treatment. DEGs, which were up-regulated in IBD listed as either up-regulated or down-regulated by tiapride, served as controls. The overall score is an internal score, calculated using the meta-analysis tool, indicates a correlation between DEGs and the analyzed biosets. DEGs with p <0.05 are listed.(DOCX)  Click here for additional data file
Genes (11): FSCN1 G0S2 AIF1 HLA-DPA1 GBP1 SP110 BCL2A1 IL16 BIRC3 ITGA6 SH3GL1

Column: pone.0204648.s013.docx-0-Diazepam
Genes (19): STOM ITGA5 SERPINH1 KYNU NUP214 INPP1 RBPMS IL1RN NOP16 PIK3R3 CFLAR GBP1 CXCL8 CXCL2 CEBPD OSMR BIRC3 C4BPB NUP210

Column: pone.0204648.s013.docx-0-Hydroxyzine
Genes (10): HYAL1 SRF BIRC3 CXCL2 NOP56 RSL1D1 IER3 HSPA6 GBP1 G0S2

Column: pone.0204648.s013.docx-0-Tiapride
Genes (10): LIG3 UBD PIK3R3 LPIN1 HLA-DRA BLVRA CRK CASP10 KPNA6 ANGPTL2
